Paper: PMC10246392 (part 4 of 4)
Gene lists read by software from the paper's tables and supplementary files (Rummagene). Names were converted to human gene symbols, whatever the organism studied; row order is not kept.

Column: 12915_2023_1613_MOESM3_ESM.xlsx-new_marker-gene
Caption: embedding (t-SNE) clustering revealed 8 cell compartments, including 10 tenocyte (TC) subpopulations (TC1, TC2, TC**3**)  Additional file 3: Table S2. Differentially expressed genes of each cluster
Genes (2225): SPHK1, TENT5A, OGFRL1, PTBP1, SNED1, CMIP, REL, RBM8A, RB1, PCF11, TGFB1I1, ABTB1, HNRNPD, EPN2, LAMTOR2, LTBP2, MAMDC2, SYPL1, RGS10, SSBP4, ANKRD10, CLEC11A, CAPS, CELF2, TMEM45A, MFSD12, LUZP1, A2M, MCRIP1, PIK3AP1, MT-ND5, HMGB1, RPL31, PDLIM2, BAG3, TUBB6, LBH, ITSN1, ARGLU1, KDELR2, BRD2, CCM2L, RGCC, TMEM256, PLAUR, TUBA1C, EIF2S2, ASAP1, ATP2B1, EMB, CD14, USP15, AP1B1, MAPK3, ATRX, NHP2, LAMTOR4, CCNL2, CBX5, S100A4, HLA-DRA, SERPINH1, ADISSP, STX4, RNF187, ATRAID, DENND4B, BOC, ISYNA1, CIITA, CCNL1, CORO1B, PLA2G15, DBI, PDGFRL, SLC7A7, SCAND1, PLEKHO2, HNRNPF, MYO1B, HNRNPA2B1, CFL1, GUCY1B1, GABARAPL2, LCK, LRRC32, FAM162A, RPS25, PALMD, ABCA1, MT-CO2, CAPN1, IER5L, CALM2, EBF1, TBX2, UCP2, BCAP31, CD151, COL16A1, PHLDA1, LDAF1, OLFML2B, VKORC1, CORO7, WWP2, ALKBH5, HCFC1R1, ECM2, ELF1, ZC3HAV1, CAB39, FBLN1, VMP1, PLEKHM2, GNAI2, STOM, HAVCR2, RRAD, SERPINF1, SNU13, NCOA4, LGALS3, LMO2, HNRNPH1, IL13RA1, SERBP1, TXN, GSN, ADGRA2, RPL35, ESD, MLXIP, FCER1A, CRYAB, DCN, CD163, NAA10, FXYD1, KDSR, ISG15, CSTB, NDUFA11, RND3, CALM1, YME1L1, MIDN, MEF2D, ADGRF5, C12orf75, PPP2R1A, PAIP2, RPL18A, ASPH, VAPA, RNF13, ABI1, TNFRSF1A, RPS13, CTTN, OAT, YIPF3, ATP5PD, GNAS, THBD, PTP4A2, HERPUD1, AUP1, RTN3, MRPL41, LAT, LSM7, ANGPT2, PDLIM5, PTEN, ARHGAP9, NT5E, TJP1, GUSB, EEF2, AOC3, AXL, LMBRD1, FAU, SYNPO, PPP1R12B, COMMD6, RPL26, RORA, CDC42BPB, BMP2K, ANTXR2, SERPINA1, NFKBIZ, TFPI, RPL5, ABRACL, C3AR1, SAMHD1, ERGIC1, CEMIP2, RPS27, CPVL, GPRC5C, POLR2A, PSD3, HLA-DQA1, COX7C, RAC2, ATP6V0E1, COMP, UQCRH, ERG, TMEM43, DPT, S100A11, SOX4, UBXN4, EGFL7, RPS28, WNK1, UBC, AIF1, EPB41L2, FOXO1, HMGN2, RPL8, MICOS10, ABHD12, DNM2, MYCT1, ANAPC16, CYBA, IGFBP4, HCST, MGST1, C12orf57, GNG11, ITGAM, COPRS, LTBP3, AP1S2, SFT2D1, AGRN, CCDC88B, WSB1, SMOC1, PTPN18, CNN1, ARPC2, ADAM8, EVI2B, ABCC9, UNC93B1, CREBL2, BMPR2, PLTP, BMP1, LTBP1, PSME2, SLC7A8, LGALS1, LMNA, C1QB, FOSL2, CNN3, LGI4, SPTAN1, TGFBR3, DUSP1, ARHGDIA, MAP7D3, YBX3, CSPG4, FLT1, SPEG, IFRD1, ZNF706, LAMB1, NREP, PSMD7, NTRK2, ARHGAP45, SH3KBP1, SKAP2, OAZ2, MIS18BP1, CSNK1A1, EPHX1, DEGS1, TMEM176A, SKP1, ANXA2, LY6E, SLC1A5, JAM2, SLC7A2, NDUFS7, SKIL, MPP1, TMEM176B, TRIOBP, SHTN1, TCEAL4, G3BP1, CFH, F13A1, ADIPOR1, RNPEPL1, THEMIS2, FNDC3B, SCN4B, IER3, ANXA5, CNPY3, CD74, TIMP3, COLEC12, BEX3, TIMP2, PIK3R1, DDT, OTULINL, ANP32A, IER2, PRR13, LAMP2, DOCK6, H1-0, VAMP8, MEF2C, FKBP15, VEGFB, JDP2, MYOF, YWHAB, CHMP4A, ATP6V1E1, SNX6, ADRA2A, EFEMP2, VCAN, KCNMA1, NDUFA13, RPS6KA3, RPS15A, SNRPB, ANKRD12, SYNE1, GRK2, ARF3, CEBPB, LCP1, PCOLCE2, CCDC85B, PDIA6, NR3C1, MPEG1, MVP, ATP5F1C, HLA-DQB1, ANXA11, DDIT3, SPP1, COL8A2, SPARC, ADAMTS2, NCOR2, MAP7D1, C1orf162, NFATC4, ISLR, KRTCAP2, SSR2, NRIP1, CEP170, DAAM1, EEF1B2, HIGD2A, SMS, IGFBP6, TMED2, GJA4, SHC1, H2AZ2, ENPP1, NDFIP1, PDE4DIP, SASH1, PYCARD, BCAT1, PSME1, VPS28, RPL28, GPX3, GOLGA4, GRB10, CTSL, PRMT1, PIAS1, ITSN2, MAGED1, TRAM1, CNN2, RBX1, VPS29, COL4A1, CPQ, RSU1, SCP2, THBS1, GGT5, LAPTM5, PDCD5, MS4A4A, ACTN4, CHN1, COX7A2, ANTXR1, RBM25, SUMO3, GUK1, RRBP1, SMOC2, PSMB3, ACAN, PLEKHO1, CD164, UGDH, C1orf21, CASKIN2, FKBP8, ADAMTS6, RAB7A, FABP4, ARAP1, SIGIRR, IL3RA, GDI2, MGLL, RPL41, AKT1, VAMP5, HLA-E, TM9SF2, CEBPD, RABAC1, AKAP13, PABPN1, KDELR1, GNAQ, ARF6, H2AJ, LOX, MTUS1, ANXA1, GNG5, VAMP3, FERMT2, RAB8A, LGMN, DUSP3, EDF1, LAMC1, ITGA10, HBA2, FBLN2, TNS3, HSPA6, ISCU, TBXAS1, ENG, SGK1, TTYH3, PPP1R14B, MPG, UQCC5, PGK1, SLC16A3, MYDGF, THBS2, TRAPPC1, CCL2, MPRIP, PIK3C2A, SDC3, VSIG4, IFITM2, MGAT4A, RPS12, PGLS, RPL23, FCHO2, NDUFB7, OAZ1, SLC43A3, TSPAN3, FERMT3, IRF2BP2, ATP5F1A, ICAM2, VOPP1, AHNAK2, HSPB1, LILRB3, AKR1A1, LCP2, NPDC1, CBX3, TIMM13, ATP5MJ, KMT2E, GNB4, LIMD2, SEMA3C, RPL21, PLP2, ARL6IP5, PTMA, PTBP3, RAB13, CD109, NFE2L2, DHRS3, FCGRT, PSAP, CMTM3, LHFPL2, NCF4, TUBGCP2, PCBP2, RNF181, COL15A1, MT-ND1, SNX2, RPS2, IFNGR2, MALL, PXN, ATP6V1B2, RPS19, NECTIN2, PLCB2, RXRA, ANGPTL2, CRTAC1, SPINT2, NPL, SON, RSRC2, FADS3, C1QTNF1, IGSF6, MRPL20, CST3, RPN2, SPPL2A, TRIM28, IL7R, HEBP1, GLS, PNRC1, RBM5, GSDMD, INF2, CCDC3, SWAP70, SUMO2, HLA-C, NECAP2, GRAMD4, SPOCK2, GUCY1A1, SLA, BASP1, RNF149, SNX10, FAM3C, TCF7L2, PRELP, GABARAP, CKLF, ATP5MC1, PCOLCE, ETS2, PRRC2C, CSF1R, RPS4Y1, PECAM1, CLEC2B, CREB5, OGA, ETV5, AHR, PEBP1, USP9X, EPAS1, MIF, MEOX1, APMAP, EMP2, DKK3, EIF3K, SELENOP, CD81, NDUFS5, HLA-DRB1, GIMAP7, PCSK7, ATXN1, SNRPG, CD83, NAMPT, TNRC6B, FAAP20, RAP2B, NUP214, ATP5PO, FBN1, LILRB4, GLMP, TMEM160, CRIP2, DRAP1, SERPINB6, CTSF, CD93, RNASE1, ATP5MK, MRGPRF, TMX4, MAP1B, CLIC4, STAT5A, RPSA, FEZ2, ITGA7, RUNX1, ARPC4, GRN, EIF3A, FZD8, GSTM3, PFN1, HSBP1, PNPLA2, VASP, NT5DC2, MYL12A, SERP1, PLIN2, HSPE1, ADCY3, CTNNA1, ASPN, CD276, FILIP1L, REX1BD, GPSM3, CSRP1, SERPING1, CIAO2A, DIXDC1, VTI1B, POSTN, UBL3, CALR, CAST, FCGR2B, EIF4A1, PTPRB, WASF2, FKBP9, COX8A, BTG2, RNF213, SEMA5A, HSPD1, ILK, CIAO2B, SELENOT, HPCAL1, RHOB, ADIRF, TMED9, IL10RA, SEC61A1, MXRA5, MT-ATP8, ANP32B, FOXO3, FIS1, COL4A2, SLC38A2, DNAJB6, SHKBP1, SCARB2, RAMP2, UBA52, PFKL, MCAM, PILRA, SSR4, OSTC, ITGAX, CD68, IFI27L2, KCNJ8, LRPAP1, BCAM, SOD2, SULF2, MYC, ACAP2, MSN, PLN, NDUFA3, RPS24, INPPL1, MAFB, MFAP4, IQSEC1, HM13, AMD1, RAP1A, CHI3L2, GOLM2, STEAP4, LAMA4, TPP1, BRI3, COX6B1, ELN, RPS14, FOXP1, CD9, CLDN5, UQCR10, EBF2, PIM3, CDC42, MYO1G, PLSCR1, ARL6IP4, BST2, PTPRE, PTP4A3, LGALS3BP, NPC2, NDUFA12, GSTO1, FUCA1, LYVE1, TIMP1, PSMB9, ATF3, HLA-B, PPIA, EIF3F, PARVB, ATP5MC2, C1QA, INTS6, IFITM3, COL1A2, RBPMS, ADCY4, MAP3K11, TOB2, MS4A7, HBB, COXFA4L2, TMBIM1, SEC62, CCDC80, CAMK1D, RHOBTB3, HSPA5, INAFM1, SETX, RPS5, SPATS2L, FOS, FN1, YWHAE, CRIP1, HLA-DQA2, ALOX5, TINAGL1, NCF1, FAM133B, CKAP4, CD248, LASP1, PLD3, ARPC3, BCL6, PDGFRB, MT-CO3, CDKN1A, MAPK11, ENAH, MTPN, THY1, MDK, FLNB, ITGA1, RPS9, SLC29A1, TMEM258, EHD4, FKBP1A, AKAP9, RAB31, COX4I2, HYAL2, HNRNPU, NFAT5, INPP5D, ARL8B, FCER1G, FBXO32, GJA1, TRPS1, BAZ1A, HNMT, RGL1, TAPBP, TMEM219, SH3GLB1, YWHAZ, DIPK2B, ICAM1, PEPD, FHL1, RAB11A, EMC10, ACTA2, LILRB5, DNAJB4, PKP4, PLEKHB2, SHANK3, MYO5A, MAP3K2, NFIX, DEK, FXYD5, FOSB, MGST3, BRD4, CDC42EP5, IRAK1, RPS3A, SEC14L1, OST4, FKBP10, CD2, SLC25A3, CEP350, CD3G, ZFP36L2, ENTPD1, GPRIN3, MAGED2, APH1A, SORBS1, H4C3, ANGPTL4, ADAR, GIMAP4, LUC7L3, ZFHX3, MRC1, RASSF4, ARPC5, CCNI, GARRE1, CTNND1, SRGN, ALOX5AP, ATN1, ARL4A, ABHD2, ADAM9, PLPP1, NDUFB5, RPL36AL, CALM3, MAPRE2, HNRNPA0, CHMP3, CTSC, TGFB1, CD52, AGTRAP, EEF1A1, NAA38, FCGR2A, NDRG2, IRF8, RERGL, IDS, KLF6, IRF1, SLCO2A1, EGR1, JAG1, NCKAP1L, MT-ND4, KMT2C, XRCC5, ZFP36L1, MYL12B, SQSTM1, PIEZO1, NAP1L1, NDUFB10, PXDN, UBE2L3, RPL10, SNX5, SPCS1, ADA2, SPI1, NDUFB1, RPS6, TRA2B, TXNIP, ZBTB20, ITGAV, LSM4, BGN, NOP10, RNH1, TUBB4B, NID1, CTNNB1, NFIA, CALCRL, MXRA7, PTPA, ZNF503, TLE5, SCRG1, RPS23, GLIPR1, IQGAP1, SNCG, ME2, CAVIN1, ID2, RGS16, EIF5A, GPR34, ENY2, AP2M1, FXYD6, SPRED1, LILRB2, LAMP1, CD69, SLC40A1, ARHGEF7, DOCK2, MT1X, MAFF, MARVELD1, ARL4C, POLR2F, NR4A1, RPL23A, DPM3, IFITM1, CRLF1, CAMTA1, IFI27, TNFSF13B, SRSF3, PLAGL1, MCOLN1, GRINA, ECE1, ITGB1, C2, RPL11, AIG1, SNRPE, VWF, RBPJ, UBXN1, GNA15, PRDX1, MXRA8, TPM4, ATP5ME, VDAC1, FAM20C, NR4A2, CALU, ELOC, CDV3, RNASET2, PRKACB, DST, XAF1, ANXA4, RPL38, IVNS1ABP, PLOD2, CPM, CYFIP1, RESF1, NISCH, IQGAP2, PPP1R9B, ARL1, RPS18, S100A13, PKN1, KPNB1, MAN1A1, SUB1, TUBB, COX7B, SELENOW, ATP5PF, SNX29, RASIP1, TUBA1A, IL1R1, CYGB, GLUD1, TMEM259, CAV1, TMSB10, NTAN1, GALNT2, ECSCR, DDX5, PPP1R12A, DAP, RPLP1, CDKN1C, PDCD6IP, LMO4, NENF, NDRG1, ARPC1B, PPP6R1, PRDX2, RPL4, PKD1, PKM, JUND, NDUFV1, TMEM127, CSK, PTAFR, GTF2I, MERTK, HIC1, ITGA6, NFE2L1, LIMS1, LIFR, UACA, GADD45B, RNF145, NES, ATP1B3, BLVRB, PRKDC, RNMT, MNDA, TBL1XR1, CAPZB, PLS3, JUN, DCTN2, DOK2, SLC4A7, HSPG2, ANPEP, TKT, NDUFB2, RPS27A, HPS1, APRT, RPL19, PSMA7, OGN, HSPA1B, MDH1, DGKZ, RGL2, PLAU, WAS, RPL22, SURF4, CCN1, TNS1, HCK, PFDN5, GMFG, GPX4, GOLGA2, ERP44, RPS15, PRCP, PODXL, FAM91A1, S100A16, SPTBN1, LSP1, VPS13C, SMDT1, PEA15, BBX, CTSB, LAPTM4A, BSG, PABPC1, FGL2, RSRP1, ATP5F1E, CDON, CD34, PMP22, SLC38A10, CTDNEP1, RBM47, LYN, UQCRQ, EMILIN1, WTAP, EHBP1L1, TXNDC17, ANAPC11, PTPN12, TMEM50A, PRKG1, NLRP1, VIM, VEGFA, SH2B3, CAVIN3, CTSH, TXNDC12, GNB1, DEPP1, AEBP1, ARHGAP5, TPM2, MRPL33, TMEM273, SELE, PSMB5, PLA2G2A, POLR2L, SQOR, NUDT4, PEAK1, TPM1, QKI, SLIT3, PPP1CB, PRRX1, COL6A2, P2RX4, ATP5F1B, PLXDC1, ADGRL4, PGAM1, ARHGAP29, NAGA, RPL12, NIBAN2, IMPDH1, AFDN, S100A10, CDH6, FAM114A1, TBCA, RAB32, ILF3, COXFA4, MT-ATP6, DDIT4, RCAN2, CAP1, HLA-DPB1, SLC8A1, CYRIB, FUS, ITM2C, MRPS21, UQCRC1, MT2A, CLEC7A, SCAMP2, TNXB, ARHGEF1, TMBIM6, TNFRSF1B, SORBS3, COX5B, CRISPLD2, ATP5F1D, C5AR1, TTC3, DPYSL2, COL5A2, WDR26, YWHAH, PDLIM1, C1orf56, CLEC14A, RGS19, SRP9, NOP53, SSC5D, TMEM123, SKI, MBP, PRDX5, CLSTN1, FOLR2, MT-ND3, METRNL, TOB1, RPS11, GOLGB1, NDUFB11, MOB1A, RAB11FIP1, EVL, RTN4, WASHC4, RTL8C, NET1, TSPAN9, SCARA3, CDH5, ENSA, FNBP1, APEX1, RPS10, HIPK3, CDK2AP1, PPIG, RPL30, PPT1, CILP, RASSF2, SLC9A9, FTL, SHISA5, PPP4C, SRI, GAS6, NDUFA6, APLP2, SNRPB2, PDK4, AKR1B1, SPCS2, PSMB8, MAT2A, GAS1, SNX9, GM2A, RNF135, S100A6, OXA1L, PLK2, ATP6AP1, TRMT1, SH3BP5, FBLIM1, LMCD1, PTPRJ, RHOC, SIPA1, GLRX, PHLDB1, TRA2A, HES1, MTLN, ELOB, ARRDC3, HSPA1A, COX7A1, GAA, TPT1, MAPRE1, BAX, RETN, HLA-DMB, CCND1, SOX18, MEF2A, SP100, CABIN1, DRAM2, PAM, DYNC1I2, SEC31A, RPL13A, NCOA7, KIRREL1, SERPINB1, GIMAP8, FAP, COL5A3, WWTR1, EIF4EBP1, VASN, ANO1, OS9, CORO1A, TAGLN2, GPATCH2L, STAT3, HSPA8, CILP2, FLII, ACKR1, SH3BP2, SLC25A6, CDO1, LAMTOR1, TSPAN7, NBL1, SUN2, BHLHE40, DENND2B, CDC42SE1, IFNAR1, AGFG1, MRC2, MT1M, CYP1B1, PREX1, NRN1, LRRC75A, PPP1R15A, NUFIP2, CLTA, THBS3, ITGA8, DUSP6, PHKB, CHPF, ACKR3, KIF1B, RNF130, TMOD3, ITM2B, UTRN, EIF4G2, MYADM, CCDC50, SORBS2, SLC39A14, NR1D1, STING1, RPS8, CCDC102B, RPLP2, TAGLN, YBX1, WDR83OS, DLC1, SMIM14, TRIP6, TSC22D3, GGA1, CTSD, KCNAB2, IL18, TPCN1, COLGALT2, COX5A, CYTH3, TBC1D14, ADPGK, ESAM, MT-CO1, HLA-F, SSR3, GNG12, RPL27, FES, RPS3, NNMT, TCF25, MYO9B, PABPC4, PAK2, ROBO4, ZEB1, PLEKHA1, RPL6, LUM, HNRNPK, PTPRC, HMGN3, CUTA, NDUFB3, MPZL1, GOLGA3, OAF, SEC61G, SYNPO2, TGFBI, KIF5B, NDUFB4, ANXA6, DAPK1, JAG2, ITGB2, SLC2A3, NARS1, RGS5, GLG1, IER5, TMEM59, CPE, RPL27A, HP1BP3, KTN1, HNRNPA1, MACF1, KLF2, NAGK, MMP2, FRMD4B, ATP5MG, MELTF, TNS2, AQP1, ESYT2, ACTN1, HEG1, RASSF3, MAF, LAMA5, HLA-DRB5, ATP1B2, SDF4, ARHGEF17, SEM1, PLEKHH3, POMP, RNPEP, CD3D, CSRP2, APOE, C6orf62, KANK2, FUCA2, LRP1, NUPR1, MTSS1, SF1, TIE1, CYBC1, B4GALT1, NUCB1, NME3, ADAP2, PROS1, RPL14, FCGR3A, PICALM, CCN5, CYTH1, MARCKSL1, PPIC, ETS1, TLE4, LIMA1, VAT1, HMGN1, CCL5, EPS15, MKNK1, AP2B1, P4HA1, APP, SLCO3A1, RPL22L1, TYROBP, PRKCD, TMC8, RAB10, CD84, HMOX1, EMCN, CFD, H3-3A, JUNB, TAP1, MACROH2A1, COX20, RAB34, GYPC, CDC37, EIF2S3, MTDH, ITM2A, SOX5, SERTAD1, SRSF4, PCED1A, PMEPA1, GPR183, LY96, ENO1, TGFBR2, MKNK2, PER1, NDUFS6, LTBP4, GPI, CCN2, CBX6, PPP1CA, HADHA, PROCR, SPG21, FGD5, COX17, CHRD, SMTN, THBS4, NDUFA1, JMJD1C, GAS7, GJC1, RACK1, SPCS3, PRXL2A, LGALS9, PCBP1, SIGLEC1, RETREG1, TNFSF10, PDLIM3, ADD3, EIF3G, ARID5B, DPP7, CD63, C11orf96, COTL1, TSHZ2, CTSS, PPP1R14A, SNRNP70, COL18A1, ANKH, UBB, SNRPF, ME1, CYBRD1, STMP1, NFIC, LST1, PRMT2, STX7, PRPF40A, SSPN, CCT6A, NUCKS1, NRP2, ATG16L2, STK17B, CYTH4, B2M, LAIR1, ACTR2, NUCB2, APLNR, DOCK9, EFR3A, RPL7A, IFI30, SLC44A2, SELENOH, MYO1C, PRNP, CLK1, NABP1, NIBAN1, SMARCD3, DSTN, TCEAL9, RCN3, CD59, NOVA1, EIF4G1, CYB5R3, TACC1, TPD52L2, HNRNPM, NFIB, RPN1, RPL10A, UQCR11, GNB2, CYCS, MSRB3, CXXC5, EVA1B, MARCO, TMA7, ZEB2, RAP1B, TBC1D9B, SIRPA, PCYOX1, CCR1, GPAA1, C5orf24, STMN1, CD302, LYZ, C1S, TWF2, S1PR1, MFSD1, SYNE2, MGP, KCTD12, TMEM167A, JAK1, ITPRID2, CD48, RPL24, HLA-DMA, LPAR6, CD99, DDX3X, BTF3L4, RALGDS, ABI3BP, HNRNPA3, RABGAP1, ADGRE5, MYLK, EFHD1, MS4A6A, FAM50A, HCLS1, CLMN, MYL9, LAP3, EVI2A, REEP5, PDIA3, ACTB, PHC2, SYNGR2, VWA1, MYH9, MYO1F, ARHGEF15, TNC, AKNA, COX6A1, PPP3CA, GNA11, AKR1C2, HSPB6, MMP14, SARAF, CARD19, CHID1, BNIP3L, ATP1A1, SGCE, MT1E, COX4I1, RBM39, ADAM15, MYOC, NINJ1, EFEMP1, NEDD8, IRAG1, CLIC1, SPRY1, TAOK3, EMILIN2, MMRN2, ACAP1, LYL1, HLA-A, PLEK, ABHD17A, COPZ2, MAPK1, CKB, ACADVL, FGFBP2, AGPAT2, FLOT1, ATP5PB, FGF2, MSR1, SPAG9, POLR2E, HSP90AA1, RPL39, PLXNB2, LDHB, IGFBP7, SH3BGRL, CRTAP, PPM1F, SERPINE1, RIPOR1, COLGALT1, TMED10, MRPL52, CREB3L2, CHD9, HDLBP, SLC43A2, SLC3A2, CDH13, SELENOF, DBNL, PALLD, GNG2, AHNAK, ELK3, IFI44L, TNFAIP6, TNFRSF14, CMTM6, UBE2D3, SDC2, ID4, CD320, VCL, SELPLG, APBB1IP, ADCY7, GOLIM4, FGFR1, NHERF2, RPS16, USF2, SNTB2, TSPAN14, CYYR1, SOCS3, SERF2, ACTR3, HEXB, EWSR1, CAV2, TAF1D, EMP1, GRB2, ARL8A, PDGFA, ID3, STT3B, SUN1, ATL3, MT-CYB, NRP1, XRN2, RGS2, ITGB4, ROCK1, RPS7, SFPQ, MCL1, HOMER3, SPNS2, LENG8, SH3BGRL3, CTSZ, RAPGEF3, NASP, ATP8B2, SOD3, ARHGAP4, PET100, USP53, EIF1AX, ATP6V1F, EPHB4, ITGA5, EPB41L3, RPL34, RPL3, LMOD1, CAPNS1, MT-ND2, FBXW5, EIF4B, MT1F, ECM1, FIBIN, NEXN, RAB5C, GPNMB, ITPR2, CANX, LIMS2, RPL36A, AK1, RBP4, ARHGAP10, EMP3, WTIP, IFNGR1, ARHGAP30, H3-3B, RBM6, RAC1, CAT, TLR2, KLF10, NEU1, FABP5, SRSF6, GSTK1, NOTCH3, LMAN1, MYL6, ADAM10, MRTFB, CAPN2, ATP6V0D1, CRYL1, CXCL16, SRSF2, STEAP2, MGAT1, RHOG, HDAC7, SDCBP, EFHD2, LTB, PTK2, HSPB2, LRP10, GIMAP1, MT-ND4L, TPM3, ATP6AP2, PFKP, ALDH2, NSA2, STK4, CD36, CXCL12, ITPRIPL2, GAPDH, RPS29, DYNC1LI2, CCPG1, ITGA11, CD7, PLXDC2, COL3A1, BBLN, KRT10, CLEC3B, CAVIN2, DSE, DDR2, MARCKS, NFKBIA, CD4, CXCR4, LPP, MORF4L2, BLVRA, UAP1, ATP2B4, DAZAP2, PPIB, RAPGEF1, RPS4X, CD55, ABLIM1, WDR1, NCK2, OSTF1, EIF3L, DNAJA1, HSPH1, STXBP2, CD53, EIF5B, KLF4, DHRS7, PDXK, ECRG4, HLA-DOA, ALKBH7, EEF1D, MYH11, TNFAIP2, AKAP1, RASA4, M6PR, SET, SBDS, TPPP3, RPL17, ZFP36, S100A9, IFI16, QSOX1, RARRES2, ADAMTS1, PTMS, NAV1, CD44, EDNRA, SLC11A1, DNAJB1, TUBA1B, TREM2, ZNHIT1, PTTG1IP, SAT1, LAMB2, KDM6B, HLA-DPA1, CERCAM, FYB1, PLEC, IFI6, FMOD, PDLIM7, CRIM1, ACVRL1, PLAT, GIMAP6, ARHGAP18, MCTP1, STAB1, CLU, ZFAND5, TYMP, VPS35, HNRNPDL, C1R, KANK3, CLTC, UBA2, TALDO1, COL1A1, CACNA1H, TCIRG1, PLAC9, FTH1, TNFRSF11B, RPLP0, SPARCL1, JAML, SRRM2, CSF1, MFGE8, LIPA, ASAH1, ATP6V0A1, RPL36, NCF2, RPS20, ATP5MF, GLIPR2, NOTCH2, COX14, CYBB, CHCHD10, PTPN6, MAP3K20, CLCN7, ARHGDIB, LRRFIP1, FXR1, RPS21, NOTCH1, SLC25A5, CCND2, CLEC10A, CD300A, EPS8, RRAS, CCDC88A, VDAC2, ERP29, TMT1A, PRPF38B, SYK, HINT1, EIF3D, WWP1, AKR1C3, EZR, C1orf122, PHLDB2, NME4, COL6A1, ZNF385A, SRP14, RASGEF1B, MBNL1, IL32, RPL29, CMKLR1, UBALD2, LOXL2, ARL2, LITAF, RPS26, PLPP3, PDGFRA, REXO2, GLUL, DNM1, TGFBR1, ITIH5, ATOX1, CD86, TMEM147, TLR4, HSP90AB1, ZNF703, BLOC1S1, FMNL1, HSP90B1, TBCB, NUAK1, NDUFS2, RPL9, RHOA, PDE5A, IGFBP5, FNDC1, ARHGAP1, NEURL1B, SNX3, AKR1C1, NACA, FAT1, RHOQ, AP2A2, ATG3, AHI1, RPS17, SGCB, MDM4, COMT, SELENOM, ARL6IP1, CCT3, ARRB2, P4HB, PRDX4, DUSP23, COPE, FSCN1, ITGB5, TFEC, GALNT15, CTSA, CD37, CAPZA1, GNS, CAPZA2, CCT4, TLN1, FCGBP, IL6ST, SLC25A37, TAMALIN, UQCRB, CFLAR, ADAMTS9, BTG1, MX1, BCKDK, RAMP3, CAPG, PARP14, SELENBP1, ARID1A, ZYX, TSPAN2, PRKACA, RPL13, WIPF1, PNISR, CREG1, IMPDH2, ANGPTL5, PBRM1, AP3S1, LHFPL6, ROCK2, FSTL1, ACP5, SOD1, PLXND1, HES4, ATM, UGP2, CNDP2, PNPLA6, GSTP1, SNRPD2, COL5A1, ATF4, CTSK, MRPL57, DMXL2, PHACTR2, ACTG2, NR2F2, PDE2A, CARD16, PPP1R18, SLFN5, RIN3, ANGPTL1, AP2S1, IFFO1, MAP4K4, PSMB1, CORO1C, COL12A1, HEXIM1, EID1, SCAF11, VMA21, TNFSF12, DAB2, PRG4, GFPT2, PLVAP, HEXA, RBMS3, HTRA1, ID1, PARM1, PGF, CITED2, LTC4S, COL6A3, ATP6V0B, ZNF428, STK24, RPL35A, TGOLN2, SLCO2B1, MGST2, PLOD1, TPI1, RNASE6, SYTL2, PHLDA2, RDX, UBL5, COL14A1, SRSF7, TSPO, DYNC1H1, TCF4, NICOL1, FRMD4A, RWDD1, GATM, TRIR, NAIP, PTPRM, CD3E, DDX21, C1QC, RPL37, FHL2, GNPDA1, SLC15A3, SAR1A, TM4SF1, CIB1, PRDX3, TECR, NKTR, TMSB4X, EHD2, ADH5, RPL32, RPL18, MATN2, COX6C, LDHA, PRSS23, SERPINE2, ATP5MC3, FPR3, FLNA, TSC22D1, CD47, KIAA0930, SLC12A7, TSPAN4, PDLIM4, SMAP2, PAPSS2, THRAP3, CALD1, LRRC25, MXD4

Column: 12915_2023_1613_MOESM7_ESM.xlsx-ECmarker-gene
Caption: a population of venous ECs; EC3 and EC4 expressing high levels of antigen-presenting markers CD**7**  Additional file 7: Table S5. Differentially expressed genes of different endothelial cell subcluster
Genes (1658): LUC7L3, RPS8, ARPC2, PNN, CDK10, YME1L1, MGST2, GBP1, LMAN2, SUMO1, RSRC2, MED4, CALCOCO2, MLEC, ADAMTS4, MESD, PPP2R2A, GBP4, RASAL2, SELENOH, HEXIM1, DBN1, MT-ND1, UBE2L6, MMP15, RPLP2, BTF3, RPL13A, PTK2B, PRKD2, EPHB4, MLPH, EFHD2, MCL1, PPP2R5A, PPFIBP1, SLC39A10, PSMC3, CCAR1, DLL1, COMMD6, RPL35A, ITPRID2, CD81, NONO, SFPQ, PRKCH, ATP13A3, CYB5B, TIMM8B, DDX46, CAMTA1, LY6E, RNASE1, TNS2, KLF3, PPP1R15B, EMCN, TAPBP, ICAM2, RPS23, C19orf33, SOX13, STOM, NFKBIA, STMN1, AIF1L, FAM107A, PKIG, C1QBP, CCL23, EEF1A1, ELN, RGL2, RND1, NHERF2, RAB1B, CAPN2, CDC37, ITPR2, LSM6, LEPROT, SNX3, SERPINB6, TIMMDC1, FIS1, H2AX, TNRC6B, SMAGP, CFI, RPS19, S100A16, RPS25, POLR2F, CX3CL1, RCC2, NDUFS2, TMED9, ROMO1, NDUFC1, RBM3, ARF5, KLF9, ECSCR, TRIO, PTPN12, ILF2, CDC42BPA, SVIP, RPS6, COX8A, TBCB, QKI, PEAK1, IFI6, SEM1, CNPY2, RPS13, SRGAP2, CMIP, RPL7, CYC1, DAB2IP, MVP, DOCK1, MECOM, S1PR1, RPS2, ODC1, PLOD3, HBEGF, PRDX1, SH3GLB1, SNRPD1, AAK1, SUPT5H, BMPR2, MICOS10, ATN1, CAV2, HSBP1, COX16, ADAR, PPP1R14B, H3-3B, RPL22L1, LDB2, TUBA1B, BAZ2B, RPS10, ARPC4, ZEB1, CLIC2, RHOJ, COX6A1, SLIRP, YWHAH, NUAK1, PTPN11, H2AZ1, APEX1, RPS17, PTBP1, ZNF521, MAP3K8, MAGOH, CYTH1, CCL2, HNRNPDL, CLIC4, BAIAP2, NOVA2, ZBTB7A, NEURL1B, BUD31, CCT8, ARHGDIB, TIMM13, RPL13, IL3RA, PICALM, MYL12A, ARHGAP31, LPAR6, MAPK11, MTLN, GTF2A2, PGM2L1, NME1, PLK3, RPL24, RPS12, LGALS1, TNFRSF10B, FYN, FLNB, MCAM, RPL32, RABL6, NHSL2, ARHGAP23, RAB13, NFATC3, ZFAND2A, SLC2A3, PPP1R10, GSTO1, DDX5, SF1, RGCC, AUP1, MACROH2A1, TMA7, RHEB, EGFL7, LGALS9, UBB, SEMA6A, AFAP1L1, HNRNPA3, HSPA12B, FOXP1, BSG, PDE2A, DDX3Y, SYNPO, IGFBP5, MAP1LC3A, F2R, PTPN14, TRMT112, EDN1, CIC, FAM171A1, MTIF3, SELP, ATP2A3, LYN, NDUFA12, APLNR, AP2M1, PNPLA2, FOSB, MGAT1, IGFBP3, FLOT1, GABARAPL2, EFNB1, CMTM3, RALGAPA2, KDM6B, RPS15A, WASF2, RPS27, PPM1G, LAMTOR2, MYCT1, HPCAL1, FAM110D, HSPA1A, ASS1, RELA, CLIC1, L1CAM, EHD4, MEF2C, SPARCL1, TGOLN2, SLC44A2, FBL, S100A6, CADPS2, BRK1, UTRN, HNRNPK, CERT1, SAP18, TCIM, ENY2, SMC4, HEBP2, OCIAD2, SVIL, SLC3A2, ANXA2, CCNL2, PLK2, VWF, NDUFB4, SLC38A2, MBNL2, CAVIN1, NSUN6, VMP1, RPL26, TRAPPC1, TNFRSF1A, WNK1, UQCRQ, LTBP4, DAAM1, ZC3H12A, THSD7A, CNTNAP3B, PSME2, PTPRK, CPXM2, NDUFA1, STAB1, SMC3, TAOK2, PYURF, AMD1, SLFN5, FBLN2, EIF1, NPDC1, RRAS, NDUFB10, ARPC3, ITGA3, CSRP2, UQCR11, LCN6, ARGLU1, EIF5, SERTAD3, USP34, ADAMTS9, IGFBP4, HLA-A, CD46, NDUFAF8, TAOK1, CCDC50, PCGF2, FOS, CTTNBP2NL, MAST4, PIK3R3, H4C3, CDH24, LYST, APOL3, UQCRB, TNFRSF10D, TAF1D, SNRK, ITGA5, TSPAN14, PSMA2, VCP, HLA-DPA1, ODF2L, ERF, KRT10, YBX3, POLR2L, FLRT2, PSMB5, BRD2, CEP68, CHMP2A, LIMS1, HDAC1, TMEM160, SSBP4, ATRX, RPS14, MYO10, SIPA1, POLE4, HEG1, CTSH, CXCL12, PSMD7, TMEM50A, TM9SF2, PGM5, LRP5, OST4, DYNLRB1, ACTR2, PCDH17, ATP5MJ, SUB1, NUCLEOLIN, SELENON, RAMP3, TXNDC17, ADARB1, TM4SF1, EDF1, RPS27A, RPL7A, RPL28, LAMP1, ATP1B3, EWSR1, APLN, CNN3, MT-CO3, NUMB, EBPL, ELK3, CYB5R3, COX6C, TMEM258, TIFA, SERPINH1, EIF3J, KMT2E, THRAP3, NSD1, CD9, KIF5B, TRIR, LRRC8A, CSNK1D, MEF2A, GIMAP4, SULF2, RASIP1, CYFIP1, CD59, TCF25, NDUFS6, CFL1, ADGRL4, REL, DYNC1H1, ATF3, FAU, HNRNPM, GNAI2, LSM8, SYPL1, GAK, GSDMD, ATP8B1, RNF7, YWHAB, HDGF, ROBO4, HSPA1B, KLF2, CLDN5, ABLIM1, RBP7, ADGRL2, RAMP2, GNB2, CPD, SHKBP1, CCM2L, ASAP1, PCSK5, EIF2S2, GADD45GIP1, PSMD4, UACA, SRSF2, BLOC1S1, NICOL1, MGLL, MACF1, LSM7, EIF3L, ELOB, MDH2, HSPA5, CAPZA2, IL1R1, TESC, PRMT1, EIF5A, PGLS, RTF1, ANP32B, DNAJA1, RPL6, HINT1, ENSA, ALDH1A2, NBDY, SPCS3, MMRN2, TMEM179B, RPL27, RNF145, PSMD1, CD109, BAZ1A, VDAC1, STING1, VGLL4, ILF3, SPAG9, BAZ2A, PKP4, NFE2L1, ITM2A, CDKN1A, CSRNP1, EMP2, REST, PHB1, TMEM204, RPL36A, GUK1, EML3, RPS3A, EMP1, SERTAD1, ANKRD28, SNRPD3, DDT, FBXW5, CLEC14A, DIS3, RAPGEF4, TUBA1A, TRA2B, IER5, HNRNPF, SERINC3, NRP1, FKBP9, FLYWCH2, GIMAP6, GNAQ, DLL4, GJA1, CRK, PEF1, PLPP1, CFLAR, GAS2L1, TFPI, NDUFA8, DCHS1, RTRAF, LAPTM4B, H3-3A, SEC11A, SERTAD2, LPCAT4, ZNF638, SHC1, SLC12A2, KPNB1, GASK1B, PERP, AURKAIP1, GJA4, ZNF385D, TGM2, SAR1A, ADAMTS1, PPIA, HSPA8, ARPC5, TRIM28, FXYD5, PDIA3, PLCG1, TGFBR2, NRP2, HERC1, KDR, RPLP0, DNAJB4, GLUL, DYNC1LI2, PDLIM5, TSPAN7, S100A11, ADAM15, SRP9, TCP1, PLEKHA1, POMP, KLC1, GAS6, ABCD4, ID1, MAP4K4, EEF1D, BUB3, CYYR1, LTC4S, CHMP3, TXNIP, IER3, PSMB9, FBXW7, XAF1, NECAP2, ADCY4, RPL41, PSMA4, TUBB, SEC62, SOX4, GADD45B, NDUFA3, LRRC32, RBX1, ETS1, PSMA3, ATP5PF, PWP1, MXD4, BCAR1, VEZT, RPL37, CALCRL, STAT3, COX5B, BCAM, DOC2B, EEF1B2, MRPL51, ATP5MF, DDX39A, APOL1, OAF, HDGFL3, RASA4, PXN, CBX3, HSPB1, DIPK2B, RPL36AL, HNRNPA1, DIAPH2, ITGB4, CARD10, PSMB3, PPA1, MDK, EHBP1L1, TSPAN18, TMEM273, PPP1CA, MCF2L, PIK3C2A, PCMTD1, COL18A1, AP2B1, EFNB2, RALA, SHE, PSME1, ADIRF, RHOB, HECTD1, MAP3K3, WSB1, CALR, EFCAB14, ZNF207, DUSP6, WDFY1, ARID5A, RPL4, RBIS, CASKIN2, NUTF2, JAG2, SLC6A6, TKT, HYAL2, CIAO2B, TRIM56, HELZ2, CD151, LMNA, TPST2, SH2D3C, TIE1, CYSTM1, VPS51, BCAP31, SF3B6, IL6ST, NRGN, WWTR1, BRI3, PCDH12, FHOD1, SHANK3, CDH5, PNP, HSP90B1, MZT2B, EIF3D, ATP5F1B, MYL6, CD200, ARL6IP4, RBMS2, RPS3, JAM3, SH3BGRL3, HLA-DMA, PML, VOPP1, ECE1, SON, NES, SSB, PSMB2, ETS2, UQCRH, BANF1, HERC2, PTPA, ARHGEF12, CTNNB1, NIBAN2, METAP2, ARPC1B, SNRPD2, ABI3, ELK4, MTSS1, WARS1, UBE2H, ATP5F1D, PPP4C, SNRPB, CDC42BPB, LAMB1, ZFP36L2, HP1BP3, ERICH1, RPS21, MAPK1, CDH13, EIF3G, PIM3, PTPRB, GATA2, LDLR, ERH, SMARCA4, PLSCR1, RPL5, EI24, PAK2, PTPRE, MOB2, PSMA1, RPL34, FAM177A1, TMSB4X, TRIOBP, BCAP29, COL15A1, PLEC, RHOC, GNG5, ATP5MC1, CTNNA1, PSMB6, CSNK1A1, RPL31, DYNC1I2, COXFA4, PTMA, CSF1, COTL1, IRF1, DNM2, SRGN, TBCD, PDIA5, FAM167B, BTN3A2, UHMK1, PSMA5, SPRY1, PDK4, SMDT1, HMGN3, A2M, CNOT6L, SWAP70, CD93, SSR2, NDUFB3, CHCHD2, RPL38, TUBB4B, SERPINB1, GIMAP8, AKR1C1, LIMCH1, DDX18, RBM8A, RPL29, SKIL, HIP1R, PREX1, STIM2, RGS16, PARVB, MIDN, EIF3K, PPP1R15A, ARHGAP29, SPTAN1, TSPYL2, TCF4, CCT3, MT-ND2, HSPH1, SDCBP, RFLNB, COX4I1, RGS3, PPM1F, SNCG, KDM2A, USP22, RPLP1, PLXND1, H2AZ2, LRRC8C, CYCS, TBC1D1, HNRNPD, PCGF3, PLCB1, G3BP1, DYNLT1, PKN3, RPL19, CD320, ZBTB38, CCT6A, VEGFC, RAC1, EFNA1, IER3IP1, ARAP3, PSMD13, RPS29, MRPL36, NOS3, PRKDC, CLK1, STC1, PXDN, HLA-F, PSMC1, KTN1, UBL5, KCTD12, ATP5ME, NEDD8, HNRNPH1, CARHSP1, VAMP3, RPS28, INTS6, FZD4, XRCC5, ADGRF5, TACC1, FDPS, CEMIP2, FLNC, ITGA6, PSMD8, DNAJC15, ZDHHC20, FCHO2, PDLIM1, SNTB2, MAZ, ARHGAP4, ASXL1, NKTR, PLCG2, DIAPH1, SMC1A, IFIT3, SCAND1, TSPAN4, JAK1, PDCD6, EXOC3L1, IFI16, CDC42EP1, GRAMD1A, PSMB7, ZNF706, RPL15, MVB12A, NME3, TMOD3, UQCC5, GIT1, CAP1, SNRNP70, TM4SF18, DDX21, SLC25A25, SRP14, CCL14, RPL10, ZNFX1, TMEM109, PPP1R9B, APOLD1, PLS3, DNAJB6, SYNCRIP, DNAJC8, MX1, PSMD2, UBXN1, RPL11, HNRNPAB, LHX6, CRIM1, NDUFB9, KLF10, CEBPZ, RALGDS, ANAPC11, RIPOR1, ZC3HAV1, IFI44, MYO5A, NLRP1, HNRNPA2B1, CLTA, GBP2, MRPS18C, ERG, ZMIZ1, SULF1, FIBP, ARRDC2, DNAJC10, TUFM, ENDOD1, SRSF3, HLA-DQB1, SLC66A2, HLA-DQA1, RCAN1, HDAC5, WAC, FKBP1A, PDCD4, RCN1, NFAT5, MAP3K1, ICAM4, TRIM25, HSP90AB1, USP48, DNAJB1, RGS12, TNFSF10, ACE, NDUFA6, SSH1, PON2, LIMS2, CDC42EP4, LAMC1, LARS1, LFNG, DAP, MT-CO2, SERBP1, MYL12B, PTMS, TMSB10, EIF6, HECW2, SMARCA5, MYO6, VAPA, PSMB1, ARHGEF3, CCND3, COX5A, HNRNPU, TOPORS, CLEC2B, FRMD4B, ALDH16A1, PTGIS, PTK2, YTHDF2, COPE, LPCAT2, NDUFS7, CCDC85B, DHX30, ITPKC, JUNB, JAM2, UBALD2, SPHK1, BDP1, ATP5F1A, KRAS, CAV1, SPG7, MDM2, RPL10A, GNS, LUZP1, EIF4A1, LSM2, ABHD17A, COL21A1, RBM17, MARCKSL1, HIPK3, SNAP23, SPTBN1, PFKL, KANK3, EVA1B, ARL4A, GSTK1, CD34, RDX, FXR1, FUS, AGRN, RAB11A, PRSS23, IGFBP7, TGFB1, TMEM184B, KIF1C, ATP5F1C, SNRPF, RPS4X, BHLHE40, GTF3C1, MEOX1, CCNL1, PLAAT3, RPL35, HIP1, NDRG1, RAB11B, RYBP, KNOP1, SH3BGRL2, CTTN, TPM4, SMAD5, DUT, EPAS1, CAPNS1, DPYSL2, IFI44L, TRIM47, ATF4, PET100, RASGRP3, BAG3, UBE2D3, AKAP13, IL33, SEC61B, RNF19A, CCT2, FMNL3, RPL8, OLFML2A, C6orf62, RPS9, SOX18, MYOF, RAPGEF5, ID3, LMCD1, HLA-DRB1, TNK2, CDV3, SGK1, NECTIN2, SQSTM1, HNRNPR, TEK, ARL6IP1, COMMD4, BNIP2, MKNK2, DENR, COLGALT1, NDUFC2, TPT1, JUN, NOTCH4, ACKR1, COX7B, APH1A, RECQL, SP100, ADGRG1, HLA-DPB1, LSM4, RAB5C, HAPLN3, VASH1, YPEL2, LAMA4, NUFIP2, HLA-E, ADD1, SNF8, ACTR1A, GYPC, ATP5MC2, HMGN2, AKR1C3, SLC25A5, ENPP2, NHP2, PSMC5, UFD1, HLA-B, KCTD15, RPS7, LAMTOR5, RPL18, CEP170, CKS2, GOLM1, EXT1, TOMM5, APRT, TAP2, YES1, SEMA3F, RPL18A, PDIA6, APBB2, NAP1L4, FKBP2, RPS18, NOP53, DLGAP4, DGKZ, DOCK6, UBE2S, EPN1, SMARCA2, DLC1, NEDD9, RPL3, MYO1C, BAX, PPP2R1A, FLI1, KAT6A, TIPARP, ITGA2, TLNRD1, IFITM2, CTNND1, TXNL1, SAT1, PKN1, POLR2G, RPS27L, GIMAP7, CFDP1, PALMD, PARP14, PLXNB2, PPIC, EIF4G2, PFDN1, ARF1, CSGALNACT1, PTTG1IP, LDHB, RPS24, SH3BP5, RAPGEF3, NPR1, C1orf115, RPSA, ATP5IF1, RPL37A, PFDN4, HLA-C, TSC22D1, RPL39, COL4A1, DDAH2, IRF3, TMEM259, ACTR3, ZDHHC3, PHF14, GNAS, BCR, HNRNPH3, ADAMTS7, ARID4B, NAA38, UHRF2, RPL9, UBN1, IL32, JCAD, RPS26, ATXN2L, ANKRD12, KBTBD2, ITSN2, RPL12, SIRAL2, SPTLC2, RPS15, MDFIC, GIMAP1, EIF5B, ELOVL1, ADGRA2, ST6GAL1, GNB1, GLRX3, DPM3, RPN1, COX17, SOX17, RAB14, RPL17, XRN2, VAMP5, KRTCAP2, ARHGAP27, SPARC, FAM241A, PDLIM7, PRELID1, GADD45A, EIF4G1, LAMA5, MBNL1, SEC61G, BTBD7, TNFRSF1B, SHROOM4, UQCC2, WDR1, TRIB1, GARRE1, UFC1, C1orf54, TMEM219, DOCK4, RESF1, NARS1, RPS5, MPRIP, FOXC1, NOP10, AQP1, DOCK9, PHACTR4, ARL2, ACVRL1, ABCE1, SIGIRR, SH3GL1, TXN, TJP1, DUSP23, SDF2L1, RPS16, MRPL17, ACTG1, DAD1, FLT1, LAP3, CRYBG3, HSF1, FNIP2, TSPAN9, ATP5F1E, TMTC1, CASP4, HMGB2, MRTFB, LYPLA1, HEY1, COPS9, MGST3, SHISA5, VWA1, NAA20, BTG2, RANBP1, SLC25A39, CD74, TIMM10, PSMA7, MAPK3, LAMTOR1, MALL, CLTB, BBLN, BZW1, MCTP1, SF3B3, PPP1R18, CPNE2, MT-ND4, NXF1, CAVIN2, ARHGDIA, EGR1, SOX7, PSMB4, HLA-DRA, RALY, LMO2, PRCP, RPL36, UPP1, SLTM, ZNF428, IKBIP, PARK7, CARD8, MTCH1, HID1, ANXA5, MT-ATP6, CCT4, NAP1L1, YWHAQ, ARPP19, BCLAF1, PECAM1, TAGLN2, RALBP1, ELOC, RPL22, GOSR2, PHF20L1, MICOS13, DDX17, KIFC3, NACA, KITLG, ITGB1, EVA1C, FRMD8, NFKB2, ICAM1, SLK, ENG, TMEM255B, ATP2B1, DUSP1, PIEZO1, MGMT, RPS20, MTUS1, CALM1, RPS11, SCP2, TIA1, ENTPD1, LIMA1, TXNDC12, GRB10, NFKBIZ, SRSF9, DYSF, KCNN3, FRYL, RPL27A, RAPGEF2, PNRC2, AP2S1, DUSP5, CCT5, NR2F2, PLAT, CRIP2, CCDC124, MGAT4B, ELMO1, TUBB6, RPS6KA3, TM9SF3, MRPL20, NRN1, LYL1, MIS18BP1, ZFP36, BOLA3, RBM39, GOLGA4, NCOA7, SLC25A3, STXBP1, POLR2A, MAP3K11, UBC, RHOA, PTPRG, FRMD4A, RACK1, DCAF7, MLLT6, NDUFAB1, NOSTRIN, ADRM1, RAN, CTSC, S100A10, PINK1, TWF2, UBE2J1, IFITM1, DNMT1, NDUFB2, PABPN1, CPLX1, TAP1, APP, RAI14, SNRPG, SYNE2, HACD3, PHPT1, TGFBR3, CGGBP1, EHD2, PDE8A, INSIG1, CDC42EP3, ANKRD36C, ACTN1, SRSF6, SNRPB2, ACOT7, PLXNA2, TOX4, C2CD4B, MIEN1, RAP1A, PTPRM, SEMA6B, ITPR3, TAX1BP3, DNASE1L3, CAVIN3, EIF4A2, KLHL5, PABPC1, OLFM1, MANF, ARPC5L, FSCN1, PREX2, VPS28, GNG11, CD99, SPNS2, PFDN5, RAPGEF1, RPL23, SUN1, RPL30, NDUFB1, SRSF4, DYNLL1, SNU13, AP1S2, MAGI1, SERF2, CDC25B, MRPL18, B2M, TCF12, PLEKHO2, RBM25, ZNHIT1, ITM2B, BST2, MSN, LTBR, RNF213, ZNF467, ATOX1, TSHZ2, TAMALIN, SASH1, PDGFB, WLS, TIPE1, MAP1LC3B, NDUFS5, IK, PDCD5, PRP4K, MT-CO1, RPS6KA2, GJA5, ATP5PB, PDCD10, JAG1, CCDC69, GMFG, DEPP1, SH2B3, DPYSL3, FGD5, SCARF1, HSPG2, RBM5, KLF4, HSP90AA1, ESAM, EIF2S3, NCKAP1, ISG15, PPP1R13B, NOTCH1, PLVAP, CSNK2A1, RB1, HSPD1, PPIB, THBD, MRPL52, SYNGR2, ADAMTS6, GAPDH, MRPL33, FABP5, XRCC6, KLF13, STARD9, RSRP1, GFOD1, PFN1, RPS4Y1, PSMB8, DBI, PEA15, HES1, RSU1, COL4A2, HSPE1, HEXA, SNAI1, SSNA1, SPRY4, RBCK1, CANX, SEMA3G, NASP, TTYH3, MYH9, LRRFIP1, CENPB, NUCB1, JUP, NAMPT, ARL15, MMP14, PA2G4, PFDN2, TLE5, TCN2, GPBP1, HMGN1, GRN, TNFAIP1, IFITM3, BCL6B, EXOC3L2, MAFF, EPHA2, ZC3H15, GTF2I, NDST1, CYB5A, PCDH1, MAP4, SLC1A5, ROCK2, JPT1, RAP1B, PODXL, SEC14L1, TPM3, NDUFV1, CLEC3B, FRG1, TNFRSF25, ADAM10, DGKH, IFI27, SOCS3, SLCO2A1, TNFRSF14, LIFR, KMT2A, SMAD1, ATP5MC3, ATP5MK, SELE, SNRPE, PAXX, EIF4B, NID1, NAA10, MGAT4A, PCNA, DDIT3, BCL3, AFDN, ARHGEF15, ASCC3, IER2, TNFAIP2, GDI2, ACTN4, HDAC7, PLEKHG1, UBE2L3, STK25, TAF15, ATP5MG, TUBB2A, CRIP1, HMGB1, ATP1A1, CD276, FILIP1, HSD17B12, CCND1, HADHA, SELENOW, WDR83OS
